Source: Rummagene, which extracts columns of genes from supplementary tables. Genes are given as human symbols even where the study used another organism, and not in the table's order.

Genes (6): VEGFD, KDR, FLT4, IARS1, SI, FLT1
Column: 12885_2019_Article_5757.nxml--Unnamed_0
Caption: associations with Pearson’s chi-squared test and as continuous parameters with the Kruskal-Wallis test (Table **3**)  Relationship between immunohistochemical results and clinicopathological dataVEGF-AIRSVEGF-CPPVEGF-DVEGFR1SIVEGFR2StromaVEGFR3

Paper: PMC6570919
